Paper: PMC8025556
Source: Rummagene, which extracts columns of genes from supplementary tables. Genes are given as human symbols even where the study used another organism, and not in the table's order.

Column: 13059_2021_2307_MOESM2_ESM.xlsx-PCIP-seq-Unnamed_8
Caption: out PCIP-seq on DNA extracted from the CD4+ T cells of two HIV-1-infected patients (0604**2**)  Additional file 2: Dataset S1. HIV-1 integration sites identified in patients 02006 and 06042
Genes (151): ABCD1, ACTR3, ADK, AKAP8L, AKIRIN1, ANKRD13C, ANKRD52, AP3D1, ARAP2, ARHGAP17, ARHGAP35, ARHGEF3, ARHGEF6, ARID1A, ARNT, ARRB1, ASCC1, ATPAF2, ATXN2, BICDL1, BRAF, BRD4, BRWD1, CAPN1, CAPRIN1, CARD11, CBFB, CBL, CCT3, CDC27, CEP95, CHN1, CLASRP, CMTM7, CPD, DCAF1, DIS3L2, EEA1, EED, EEFSEC, EEIG1, ELF1, EML4, ERBIN, FUT8, FYCO1, FYTTD1, GAN, GBF1, GOSR1, GPATCH2L, HELZ, HLA-B, HNRNPM, HORMAD2, IL2RB, INPP5F, INTS7, ITPKC, JPT2, KAT7, KDM2A, KPNA6, KRABD5, LARP1, LBR, LIMK2, LIPA, LRRC8A, LUC7L3, MAPK8IP3, MAST2, MFAP1, MLLT3, MORF4L1, MRTFA, MRTFB, MYH9, MYNN, NCOA1, NLK, NLRC3, NUP54, OGDH, PAAF1, PAN3, PCCA, PDP2, PHKB, PILRA, PKIG, PLEC, PPP1R18, PPP2R2A, PRKACA, PRMT2, QRICH1, R3HDM2, RABEP1, REEP5, RFX1, RIT1, RPGRIP1L, RPRD2, RPTOR, RSPRY1, RSRP1, SACK1B, SAMHD1, SCAPER, SECISBP2L, SEPTIN2, SEPTIN9, SERTAD2, SETD1B, SETD2, SH3RF3, SLC15A1, SLC25A20, SLC38A9, SP100, SPTAN1, STAG2, STAT5B, STIM1, STK35, STT3B, SUGP2, TAB2, TADA2A, TAF1B, TAMM41, TENT4B, TIAL1, TPK1, TUT4, UBAC2, UBE2G1, UBR3, USP34, UTRN, VPS45, WASF2, WIPF2, XPA, ZBED4, ZFPM1, ZNF155, ZNF317, ZNF718, ZNF875

Column: 13059_2021_2307_MOESM2_ESM.xlsx-PCIP-seq-Unnamed_9
Caption: out PCIP-seq on DNA extracted from the CD4+ T cells of two HIV-1-infected patients (0604**2**)  Additional file 2: Dataset S1. HIV-1 integration sites identified in patients 02006 and 06042
Genes (152): ABCD1, ACTR3, ADK, AKAP8L, AKIRIN1, ANKRD13C, ANKRD52, AP3D1, ARAP2, ARHGAP17, ARHGAP35, ARHGEF3, ARHGEF6, ARID1A, ARNT, ARRB1, ASCC1, ATPAF2, ATXN2, BICDL1, BRAF, BRD4, BRWD1, CAPN1, CAPRIN1, CARD11, CBFB, CBL, CCT3, CDC27, CEP95, CHN1, CLASRP, CMTM7, CPD, DCAF1, DIS3L2, EEA1, EED, EEFSEC, EEIG1, ELF1, EML4, ERBIN, FUT8, FYCO1, FYTTD1, GAN, GBF1, GOSR1, GPATCH2L, HELZ, HLA-B, HNRNPM, HORMAD2, IL2RB, INPP5F, INTS7, ITPKC, JPT2, KAT7, KDM2A, KPNA6, KRABD5, LARP1, LBR, LIMK2, LIPA, LRRC8A, LUC7L3, MAPK8IP3, MAST2, MFAP1, MLLT3, MORF4L1, MRTFA, MRTFB, MYH9, MYNN, NCOA1, NLK, NLRC3, NUP54, OGDH, PAAF1, PAN3, PCCA, PDP2, PHKB, PILRA, PKIG, PLEC, PPP1R18, PPP2R2A, PRKACA, PRMT2, QRICH1, R3HDM2, RABEP1, REEP5, RFX1, RIT1, RPGRIP1L, RPRD2, RPTOR, RSPRY1, RSRP1, SACK1B, SAMHD1, SCAPER, SECISBP2L, SEPTIN2, SEPTIN9, SERTAD2, SETD1B, SETD2, SH3RF3, SLC15A1, SLC25A20, SLC38A9, SP100, SPTAN1, STAG2, STAT5B, STIM1, STK35, STT3B, SUGP2, TAB2, TADA2A, TAF1B, TAMM41, TENT4B, THOP1, TIAL1, TPK1, TUT4, UBAC2, UBE2G1, UBR3, USP34, UTRN, VPS45, WASF2, WIPF2, XPA, ZBED4, ZFPM1, ZNF155, ZNF317, ZNF718, ZNF875

Column: 13059_2021_2307_MOESM2_ESM.xlsx-MDA_PCIP-seq-Unnamed_6; 13059_2021_2307_MOESM2_ESM.xlsx-MDA_PCIP-seq-Unnamed_7
Caption: out PCIP-seq on DNA extracted from the CD4+ T cells of two HIV-1-infected patients (0604**2**)  Additional file 2: Dataset S1. HIV-1 integration sites identified in patients 02006 and 06042
Genes (30): ABCA2, ATOSA, BCL2L13, BRAF, CBL, EED, FAHD1, FANCC, FSIP1, KDM2A, L2HGDH, MAP2K1, MGA, NCALD, NUDT13, PIGQ, RANBP9, RPRD2, SCAP, SCAPER, SLFN11, STAT5B, TAX1BP1, TIAL1, UBR1, WASF2, ZBED4, ZNF274, ZNF30, ZNF609
